Source: Rummagene, which extracts columns of genes from supplementary tables. Genes are given as human symbols even where the study used another organism, and not in the table's order.

Genes (47): ABI1, AKT3, ATF1, BCL10, BCOR, CCND1, CDKN2A, CHN1, COL1A1, CSF3R, DDX6, EGFR, EML4, ETV1, FBXW7, FGFR3, FOXO4, GLIS2, H4C9, HOXA3, IRAG2, IRF4, KAT6A, KMT2D, MECOM, MLLT11, MSN, NAB2, NFKB2, NRAS, NUP98, PAX7, PDGFRA, PML, PSIP1, RARA, ROS1, SEPTIN6, SKI, SS18, STAT6, TCF12, TFPT, TP53, TTL, XIAP, ZMYM2
Column: Table_2.xlsx-Sheet1-TABLE_S2_Gene_list_of_FusioncaptureTM_panel
Caption: Fusioncapture™ (GenetronHealth), which is a 395-gene RNA panel (gene list is in **Table S2**)  Click here for additional data file

Genes (49): ABL1, ALK, ATF7IP, BCL11A, BCR, CCND2, CDX2, CHST11, CREB1, CTCF, DEK, EIF2B1, ENTPD1, ETV4, FCGR2B, FIP1L1, FOXP1, GMPS, HLF, HOXA9, IKZF1, IRS4, KDM2B, KRAS, LYL1, MEF2D, MLLT3, MTCP1, NACA, NIN, NSD1, NUTM2A, PBX1, PDGFRB, POU2AF1, PSMB2, RAB7A, RB1, RPL22, SEPTIN9, SLAMF7, SS18L1, STIL, TCF3, TFRC, TP63, TYK2, YPEL5, ZNF384
Column: Table_2.xlsx-Sheet1-Unnamed_1
Caption: Fusioncapture™ (GenetronHealth), which is a 395-gene RNA panel (gene list is in **Table S2**)  Click here for additional data file

Genes (50): ABL2, AFDN, ARHGAP26, ATG5, BCL11B, BIRC3, CAMTA1, CCND3, CEBPA, CIC, CREB3L1, CTLA4, DENND3, EIF4A2, EP300, ETV5, FCRL4, FLI1, FSTL3, GPHN, HMGA1, HOXC11, IKZF3, ITK, KDM5A, LASP1, MAF, MET, MUC1, NBEA, NKX2-1, NSD2, OLIG2, PCM1, PER1, PPFIBP1, PSMB4, RABEP1, RBM15, RPN1, SERPINA9, SLC1A2, SSBP2, STRN3, TCF7, TLX1, TPM3, USP6, YWHAE, ZNF521
Column: Table_2.xlsx-Sheet1-Unnamed_2
Caption: Fusioncapture™ (GenetronHealth), which is a 395-gene RNA panel (gene list is in **Table S2**)  Click here for additional data file

Genes (49): ACSL6, ARHGEF12, ATIC, BCL2, BLNK, CARS1, CD22, CEBPE, CIITA, CREB3L2, CTNNB1, DGKH, ELF4, EPOR, ETV6, FER, FLT3, FUS, GPI, HMGA2, HOXC13, IL16, ITPKB, KDM6A, LCK, MAFB, METRNL, MLLT6, MYB, NCOA2, NONO, NTRK1, OMD, PCSK7, PHF1, PPP1CB, PTCH1, RAD51B, RCSD1, RUNX1, SET, SNRPD3, SSX1, SYK, TCL1A, TLX3, TPM4, VCP, ZAP70
Column: Table_2.xlsx-Sheet1-Unnamed_3
Caption: Fusioncapture™ (GenetronHealth), which is a 395-gene RNA panel (gene list is in **Table S2**)  Click here for additional data file

Genes (49): ADCY9, ARID1A, AUTS2, BCL3, BMF, CBFA2T3, CD274, CEP85L, CLP1, CREBBP, CUX1, DNMT3A, ELL, EPS15, EWSR1, FEV, FLT3LG, FUT8, HAVCR2, HNRNPUL1, HOXD11, IL21R, JAK1, KDSR, LCP1, MALT1, MME, MRTFA, MYBL1, NDRG1, NOTCH1, NTRK2, P2RY8, PDCD1, PICALM, PRDM1, PTK2B, RAF1, REEP5, RUNX1T1, SETBP1, SNX29, SSX2, TAF15, TEC, TMPRSS2, TPR, VPS29, ZBTB16
Column: Table_2.xlsx-Sheet1-Unnamed_4
Caption: Fusioncapture™ (GenetronHealth), which is a 395-gene RNA panel (gene list is in **Table S2**)  Click here for additional data file

Genes (49): AFF1, ARNT, AXL, BCL6, BRAF, CBFB, CD28, CHD1, CLTC, CRLF2, DAZAP1, DUSP22, ELMO1, ERBB2, FBN3, FGFR1, FNBP1, GAS7, HERPUD1, HOXA10, HOXD13, IL2RB, JAK2, KIF5B, LMO1, MAP2K4, MLF1, MN1, MYC, NEK6, NOTCH2, NSD3, NTRK3, PAFAH1B2, PDCD1LG2, PIM1, PRDM16, PTK7, RALGDS, RET, RUNX2, SF3B1, SPI1, SSX4, TAL1, TET1, TNFRSF11A, TRIM24, ZCCHC7
Column: Table_2.xlsx-Sheet1-Unnamed_5
Caption: Fusioncapture™ (GenetronHealth), which is a 395-gene RNA panel (gene list is in **Table S2**)  Click here for additional data file

Genes (49): AFF3, ASXL1, BAALC, BCL7A, BTG1, CBL, CD79B, CEP43, CHIC2, CLTCL1, CSF1, DDIT3, DUX4, ELN, ERG, FBRSL1, FOXO1, GATA2, HEY1, HOXA11, HSP90AA1, IL3, JAK3, KLK11, LMO2, MBNL1, MLLT1, MNX1, MYH11, NF1, NPM1, NUMA1, PAX3, PDE4DIP, PIM3, PRRC1, PTPN1, RANBP2, RHOH, SEC31A, SH3BP5, SQSTM1, STAG2, TAL2, TFE3, TNIP1, TRIM27, WT1, ZEB2
Column: Table_2.xlsx-Sheet1-Unnamed_6
Caption: Fusioncapture™ (GenetronHealth), which is a 395-gene RNA panel (gene list is in **Table S2**)  Click here for additional data file

Genes (48): AFF4, ASXL2, BCAT1, BCL9, BTK, CCNB3, CDK6, CHMP2A, CNTRL, CSF1R, DDX10, EBF1, EMC7, ETS1, FBXW2, FGFR2, FOXO3, GLI1, HIP1, HOXA13, HSP90AB1, IQGAP2, JAZF1, KMT2A, LPP, MLLT10, MSI2, MYH9, NF2, NR4A3, NUP214, PAX5, PDGFB, PLAG1, PRRX1, PUM1, RAP1GDS1, RNF213, SEPTIN5, SH3GL1, SRSF3, STAT5B, TBL1XR1, TFG, TOP1, TRIP11, WWTR1, ZFAND3
Column: Table_2.xlsx-Sheet1-Unnamed_7
Caption: Fusioncapture™ (GenetronHealth), which is a 395-gene RNA panel (gene list is in **Table S2**)  Click here for additional data file

Genes (119): ADCY2, ADCY3, ALPG, APPL1, AREL1, ARHGAP20, ARID1B, ARRDC1, ARRDC3, ATAD3B, ATG2A, ATP10B, AUP1, BARHL1, BCLAF1, C7, CAMSAP3, CAND1, CAPN14, CCR2, CKAP5, CMKLR1, COG2, COL1A1, CPEB3, CROCC, CSMD1, DACH2, DCLK2, DENND2C, DPYSL4, DUSP11, ERCC3, ESPNL, F5, FAAH2, FCGBP, GATAD1, GRIN2C, HAUS7, HRNR, IFITM3, IL17RD, IPO8, ITPK1, KIAA1210, KIF26A, KLF5, KRTAP9-2, LILRA1, LRRCC1, LRRTM4, MAP2K2, MDGA1, MESP1, MUC12, MUC5B, MYRF, NALCN, NBPF10, NBPF3, NCOA2, NLGN1, NLRP14, NOXO1, NXNL2, OR2D2, OR4A15, OSBPL10, OSER1, PARP4, PASD1, PCDHA6, PCDHGB1, PEAR1, PEG3, PIK3C2A, PIK3R5, PKD1L3, PLEKHH3, PLPP4, POLR1G, POP5, PPARA, PTH2R, RABGGTA, RAD23A, RARS1, RBM4, RBMX, RETSAT, RHOT2, RHPN2, RPGRIP1, RPTN, RSPRY1, SATL1, SEC24C, SECISBP2L, SEMA4F, SLC25A43, SLC2A5, SP4, SPTA1, STAG2, SZT2, TEAD2, TOMM40, TP53, TTLL5, TTLL7, UNC79, VANGL2, VARS1, WNT2, ZNF148, ZNF500, ZNF646, ZNF804A
Column: Table_6.xlsx-Sheet1-Unnamed_1
Caption: the results showed that there were no other well-known driver mutations of PTC ( **Table S6**)  Click here for additional data file

Genes (112): ADCY2, ADCY3, ALPG, APPL1, AREL1, ARHGAP20, ARID1B, ARRDC1, ARRDC3, ATAD3B, ATG2A, ATP10B, AUP1, BARHL1, BCLAF1, C7, CAMSAP3, CAND1, CAPN14, CCR2, CKAP5, CMKLR1, COG2, COL1A1, CPEB3, CROCC, CSMD1, DACH2, DCLK2, DENND2C, DPYSL4, DUSP11, ERCC3, ESPNL, F5, FAAH2, GATAD1, GRIN2C, HRNR, IFITM3, IL17RD, IPO8, ITPK1, KIAA1210, KIF26A, KLF5, LRRCC1, LRRTM4, MAP2K2, MDGA1, MESP1, MUC12, MUC5B, MYRF, NALCN, NBPF3, NBPF8, NCOA2, NLGN1, NLRP14, NOXO1, NXNL2, OR2D2, OR4A15, OSBPL10, OSER1, PARP4, PASD1, PCDHGB1, PEAR1, PEG3, PIK3C2A, PIK3R5, PLEKHH3, PLPP4, POLR1G, POP5, PPARA, PTH2R, RABGGTA, RAD23A, RARS1, RBM4, RBMX, RETSAT, RHOT2, RHPN2, RPGRIP1, RPTN, RSPRY1, SATL1, SEC24C, SECISBP2L, SEMA4F, SLC25A43, SLC2A5, SP4, SPTA1, STAG2, SZT2, TEAD2, TOMM40, TP53, TTLL5, TTLL7, UNC79, VANGL2, WNT2, ZNF148, ZNF500, ZNF646, ZNF804A
Column: Table_6.xlsx-Sheet1-Unnamed_2
Caption: the results showed that there were no other well-known driver mutations of PTC ( **Table S6**)  Click here for additional data file

Paper: PMC10130378
